Paper: PMC5860872
Source: Rummagene, which extracts columns of genes from supplementary tables. Genes are given as human symbols even where the study used another organism, and not in the table's order.

Column: elife-29312-supp5.xlsx-gProfiler_VSMact_VSMcon-T
Caption: standard deviation (n = 4). ns, non significant. ** p-value<0.01 (paired two-tailed t-test). * p-value<0.0**5**  (Related to Figure 3—figure supplements 3B and 4A,) Microarray data results shown in Figure 3—figure supplement 3B.The first worksheet contains metadata, the nine other sheets contain the results of expression contrast between two populations indicated in the name of the corresponding worksheet. The worksheets 10–14 contain information for the GO term analysis presented in Figure 3—figure supplement 4A
Genes (257): ABCC1, ABI3, ACAP1, ACSL5, ACVR1B, ACVRL1, ADAM15, ADAMTS3, ADCY4, ADGRG1, ADGRG3, ADGRL4, AFAP1L1, AFF3, AIM2, ALOX5, ALOX5AP, ANO3, APLN, APLNR, APOE, ARAP3, ARHGAP18, ARHGAP27, ARHGAP31, ARHGEF6, ARRB1, ARRB2, ASAH2, ASAP2, ATF3, ATF6, BACE2, BATF3, BST2, C1QTNF6, C3AR1, CBFA2T3, CBFB, CCDC85C, CCND1, CD34, CD52, CD53, CD55, CDH5, CHEK2, CHST7, CMTM8, CNRIP1, CNTRL, COLGALT1, CORO2B, COX6B2, CPNE8, CTSA, CYP26A1, CYP7B1, CYTH4, DAB1, DCXR, DEF6, DGKH, DGKK, DNMT3B, DOCK8, DPEP2, EBF2, EGLN3, ELMO1, ELOVL7, ENG, ERG, ERMP1, ESAM, EXOC6, F11R, F2RL3, F5, FAM110D, FAM171A2, FBN2, FCER1G, FHDC1, FKBP11, FLI1, FLT1, FRMD4B, FRRS1, FXYD5, FYN, GALNT3, GAS2L3, GAS7, GATA2, GCA, GCH1, GCLC, GFRA2, GGCT, GLDC, GMPR, GNA15, GNAZ, GNE, GNG11, GNGT2, GPR171, GPX3, GRAMD1B, GSTA4, GSTK1, HHEX, HNRNPLL, HOOK1, HOXA1, HPRT1, HSPA12A, ICAM1, IFITM3, IL2RG, IL4R, IL9R, INKA1, INPP5D, ITGA2B, ITGB3, ITPR1, KANK3, KCNK5, KCTD1, KCTD12, KDR, KLF8, KLHL6, KLK8, LAPTM4B, LAPTM5, LCP1, LCP2, LDLRAP1, LEPR, LGALS3BP, LGALS8, LGALS9, LRRC55, LRRC8B, LTB4R, LTB4R2, LTC4S, LYL1, LYVE1, MAMDC2, MAN2A2, MAP3K5, MDGA1, MEF2C, MGAT4A, MINDY1, MREG, MTUS1, MYLIP, MYO6, NAP1L2, NEDD4L, NEIL3, NFATC1, NFATC2IP, NRG1, NRGN, NT5DC3, NT5E, NTS, OGFRL1, OPHN1, PALD1, PANK1, PDE9A, PEAR1, PECAM1, PFKP, PIK3C2B, PLAAT3, PLCG2, PLCL2, PLEK, PLVAP, PLXND1, PPP1R13B, PRKCH, PRKD2, PROCR, PROM1, PRRG4, PRXL2C, PTK2B, PTN, PTPN22, PTPRE, QPCTL, RAB38, RASA3, RASSF2, RBM43, REEP2, RHOJ, RIPOR2, RNF125, RPS6KA5, S100A13, SAMSN1, SCN3B, SELENOP, SH2B3, SHROOM4, SLC16A4, SLC18A2, SLC1A5, SLC25A23, SLC29A1, SLC29A3, SLC48A1, SLC7A8, SMAGP, SMPDL3B, SORD, SOX18, SPNS2, SPRY1, STAB1, STAT4, STING1, STMN1, TACC1, TAF4B, TAMALIN, TBC1D8, TCAF2, TEC, TGFB1, TGM2, THSD1, TIE1, TLR4, TLR7, TNFAIP2, TNFSF9, TNS2, TRIM25, TRIM54, TRIM7, UBASH3B, VAMP5, VAV3, VSIG2, ZCCHC24, ZFP69

Column: elife-29312-supp5.xlsx-gProfiler_Endoact_Endocon-T
Genes (131): ABCC1, ACAP1, ADAMTS3, ADGRG1, ADGRG3, AK1, ALOX5, ALOX5AP, ANGPT1, APOBR, ARHGAP25, ARL15, AZIN2, BACE2, BCHE, C1QTNF6, CAMK4, CBFB, CCDC68, CD52, CD55, CDK6, CNRIP1, COX7A1, CPNE8, CSF3R, CST7, CXXC5, CYP7B1, CYTH4, DCXR, DEF6, DENND3, DOCK8, EBF2, ERG, F2, F5, FBLN1, FCER1G, FIGN, FLI1, FXYD6, GALNT3, GAS2L3, GATA2, GCH1, GEM, GFRA2, GGCT, GNA15, GPR171, GPX3, GPX8, GRAMD1B, GSN, GSTK1, H2BC9, HPRT1, ID2, IL18RAP, IL9R, KCNJ2, KCTD12, KLF8, KLK8, LAPTM4B, LEPR, LGALS3BP, LOXL3, LPCAT4, LRATD2, LRRC34, LTC4S, MAMDC2, MAP3K5, MFNG, MGAT5, MREG, MTSS2, MYO7A, MYOM1, NAP1L2, NEDD4L, NET1, NFATC1, NMB, NT5E, OSMR, PDE5A, PDE9A, PLA2G4A, PM20D1, PNKD, PROM1, PRRG4, PSTPIP1, PTGFRN, PTGS1, PTK2B, PTN, PTPRK, PTPRN, RAB32, RAB38, RAB6B, RBM24, RBM43, REEP2, S100A8, SELPLG, SERPINE2, SERPINF1, SLC16A4, SLC18A2, SLC29A3, SLC48A1, SNRNP25, STAT4, SVIL, TBC1D8, TCAF2, TEC, TGM2, TMEM108, TRIM54, TRPS1, VAMP5, XPR1, ZFP69, ZNF418

Column: elife-29312-supp7.xlsx-Ctvalue_data-ID; elife-29312-supp7.xlsx-log2ex_data-ID; elife-29312-supp2.xlsx-Ctvalue_data-ID; elife-29312-supp2.xlsx-log2ex_data-ID; elife-29312-supp6.xlsx-Ctvalue_data-ID; and 9 more
Caption: highlights i8TFs +dox. See also Figure 5—figure supplements 1 and 2, Supplementary file 1, **7**  (Related to Figure 5.) Single-cell quantitative RT-PCR data shown in Figure 5C.The first worksheet contains Ct values, the second log2 expression data and the third the metadata relative to the cells shown in Figure 5C
Genes (94): ACTA2, ACVR1, ACVR1B, ACVR2A, ACVR2B, ACVRL1, ADCY4, ADGRG6, ATP2A3, BMP4, BMPR1A, BMPR2, CACNA2D1, CDH2, CDH5, CLDN5, COL4A2, COL4A5, CTNNB1, DCAF12L1, DPYSL3, ENG, ENPP1, EPO, EPOR, EPS8, ERG, ESAM, FBN1, FLI1, FLRT2, FMO1, GATA1, GATA2, GDPD5, GFI1, GFI1B, GRIA4, ITGA2B, ITGAM, ITGB3, KDR, KIT, LAD1, LAT, LGR5, LMO2, LYL1, MEIS2, MET, MPO, MYB, MYOM1, NOTCH1, NPR1, PABIR2, PALLD, PCDH12, PDZD2, PECAM1, PLCD1, PPIA, PPP1R16B, PTPRB, PTPRC, PTPRM, RAMP2, RUNX1, SAMD4A, SASH1, SERPINE1, SHE, SLA, SMAD1, SMAD2, SMAD3, SMAD4, SMAD5, SMAD6, SMAD7, SMAD9, SNAI1, SNAI2, SOX7, SPI1, TAL1, TEK, TGFB1, TGFB2, TGFB3, TGFBR1, TGFBR2, THPO, UPP1
